Paper: PMC9677690
Gene lists read by software from the paper's tables and supplementary files (Rummagene). Names were converted to human gene symbols, whatever the organism studied; row order is not kept.

Column: 40001_2022_895_MOESM1_ESM.xlsx-lactate_gene_new_nohp-Gene_symbol
Caption: to lactate metabolism (the gene symbols and NCBI ID are listed in Additional file **1**)  Additional file 1: Table S1. 26_lactate_metabolism_related_genes
Genes (25): ACTN3 DARS2 EMB HAGH HIF1A LDHA LDHAL6A LDHAL6B LDHB LDHC LDHD MRS2 PARK7 PER2 PFKFB2 PNKD SLC16A1 SLC16A3 SLC16A7 SLC16A8 SLC25A12 SLC5A12 SLC5A8 TIGAR TP53
